Paper: PMC10724685
Gene lists read by software from the paper's tables and supplementary files (Rummagene). Names were converted to human gene symbols, whatever the organism studied; row order is not kept.

Column: main.nxml--Unnamed_0
Caption: with the highest VIP scores (FDR correction q < 0.05 and p < 0.05) (**Table 1**)  Primers listGLUT1GLUT4HK2PFKLALDOAGAPDHPGK1PGAM1ENO1ENO2PKM2LDHAGLUT1-ChipHK-2-chipPFKL-1-chipLDHA-1-chip
Genes (12): ALDOA ENO1 ENO2 GAPDH HK2 LDHA PFKL PGAM1 PGK1 PKM SLC2A1 SLC2A4
